Paper: PMC3720788
Source: Rummagene, which extracts columns of genes from supplementary tables. Genes are given as human symbols even where the study used another organism, and not in the table's order.

Column: v1.xml-Table_1-GeneProduct
Genes (19): TK2, ATXN3, PABPN1, ATXN8, DMPK, ATN1, ATXN1, FMR1, TBP, PPP2R2B, AR, HTT, ATXN2, CACNA1A, CNBP, JPH3, ATXN10, FXN, ATXN7
